Paper: PMC8790875
Source: Rummagene, which extracts columns of genes from supplementary tables. Genes are given as human symbols even where the study used another organism, and not in the table's order.

Column: 12916_2021_Article_2219.nxml--Genetics
Caption: Among the 946 patients in this cohort who underwent genetic testing, 307 (3**2**)  Genetic characteristics of patients with HFpEF in HCMMutation-positiveMultiple variantsMYH7MYBPC3ACTC1MYL2MYL3TNNI3TNNT2TPM1
Genes (8): ACTC1, MYBPC3, MYH7, MYL2, MYL3, TNNI3, TNNT2, TPM1
